Gene lists read by software from the paper's tables and supplementary files (Rummagene). Names were converted to human gene symbols, whatever the organism studied; row order is not kept.

Genes (31): ARTN CASP8 CCL20 CD244 CDCP1 CHI3L1 CSF1 CXCL1 CXCL5 DNER F3 IL10 IL18R1 IL1A IL1RN IL20 IL22RA1 IL24 IL33R IL6R NGF NPPA PTX3 REN S100A12 SELE SLAMF1 STAMBP TGFA TNFRSF1B TNFSF10
Column: hyp-81-1132-s001.pdf-4-Gene_symbol

Genes (35): AGER CCL28 CXCL10 CXCL11 CXCL8 CXCL9 EGF ESM1 F2R FGF5 FST GDNF HAVCR1 HBEGF HGF HSPB1 IL12B IL13 IL17A IL2 IL20RA IL4 IL5 IL6 IL7 LEP LIFR LTA PLAT PRL TNF TNFRSF10B TNFRSF11B TSLP VEGFA
Column: hyp-81-1132-s001.pdf-5-CXCL6

Genes (33): ADM CCL19 CD274 CD5 CD6 CTSD CTSL DKK1 EIF4EBP1 FAS FGF19 FGF23 GAL IFNG IL10RA IL15RA IL18 IL33 KITLG MMP1 MMP10 MMP12 MMP7 NTF3 OLR1 PAPPA PGF PLAU SELPLG SPON1 TEK TNFRSF1A TNFSF11
Column: hyp-81-1132-s001.pdf-6-FABP4

Genes (35): AGRP AXIN1 CCL11 CCL13 CCL2 CCL23 CCL25 CCL3 CCL4 CCL7 CCL8 CX3CL1 CXCL16 FGF21 FLT3LG GDF15 GH1 IL16 IL17C IL27 KLK11 KLK6 LGALS3 MPO MUC16 NRTN PECAM1 PLAUR RETN SIRT2 SULT1A1 TGFB1 TNFSF12 TNFSF14 TNFSF9
Column: hyp-81-1132-s001.pdf-7-RNASE3

Genes (16): ADA CD40 CST5 CSTB IKBKG IL10RB IL2RB ITGB1BP2 LIF MB OSM PDGFB SRC THBD VEGFD XPNPEP2
Column: hyp-81-1132-s001.pdf-8-Unnamed_0

Genes (10): ADA CCL13 CCL2 CCL28 CCL8 FGF5 FLT3LG IL10 IL18 MMP10
Column: hyp-81-1132-s001.pdf-51-Exposure

Genes (5): AGRP CCL13 FGF5 IL16 LEP
Column: hyp-81-1132-s001.pdf-53-Ligands

Genes (16): ACKR1 ACKR2 ACKR4 CCR1 CCR2 CCR3 CD4 FGFR1 FGFR2 FGFR3 FGFR4 LEPR MC2R MC3R MC4R MC5R
Column: hyp-81-1132-s001.pdf-53-Receptors

Genes (11): AGRP F3 FGF5 FGFR1 FGFR2 FGFR3 MC2R MC3R MC4R MC5R MMP10
Column: hyp-81-1132-s001.pdf-54-Gene

Genes (11): ACKR1 ACKR2 ACKR4 CCL13 CCR1 CCR2 CCR3 CD4 IL16 LEP LEPR
Column: hyp-81-1132-s001.pdf-55-ADA

Paper: PMC11025611
